Paper: PMC11316045
Source: Rummagene, which extracts columns of genes from supplementary tables. Genes are given as human symbols even where the study used another organism, and not in the table's order.

Column: 41467_2024_51242_MOESM4_ESM.xlsx-Sheet1-id
Genes (378): ATP2A3, RPL9, TBCA, CYSRT1, CEP350, RPL13A, FAM227B, FCHO1, NECAB3, ZNF391, NUP58, ESS2, CYTH3, FOXO3, TNFRSF14, NMNAT1, CCDC51, LELP1, RGS4, DOCK6, WDR6, LRRC26, FOXO1, ATP5F1E, RAPGEF3, EEF1A2, RBBP9, CHRNA7, RASGEF1B, SPIRE1, HOXC8, CCDC77, SF1, PKP1, ATP5MGL, RPL18A, PITPNC1, SPINK13, NUCB1, C16orf90, DGAT2L6, CD59, GDAP1, MARS2, PDK3, PARD3B, SYT8, EAF2, MGAM, NNMT, SMC2, NXT1, ERAS, FMC1-LUC7L2, PSMG4, SRD5A1, FAM9A, KIF20B, MCHR2, OPRD1, TMEM158, RIDA, SLC16A4, PEX7, PPM1K, RRH, TAL1, C11orf91, PPL, SLC71A1, SPATA31G1, TBX18, POGZ, SCRT1, IL5, MRM1, SLC12A5, ZNF234, PTGDR, PHOX2B, TNKS2, RANBP3L, OR51I2, CMYA5, RAB40C, OR52E8, CTCFL, KIF7, TMEM253, CELSR2, BRI3BP, GRPEL1, NUF2, FMO5, CCNP, SPACA9, SNRPD1, RPS19, GRAMD2B, GJB6, ATOH7, TCOF1, GDF1, FAM163A, UBE3B, COG3, MYSM1, KRTAP4-2, ADAM23, IL10RA, ZNF98, C19orf73, PHACTR4, RPL13, ANKRD39, PLPP6, OR6C4, CIAO1, PRDX5, OR3A3, TMED2, ZNF213, PYGO2, FOXA2, PUSL1, NDUFAF6, PPP4R2, OR7A17, MIF, COQ2, SAFB, UNG, DENND2B, AGO2, PPP4R3B, ATRAID, STT3B, DOT1L, CHODL, CACNA2D3, UBE2A, UNC13C, CCDC62, PHACTR3, DNAJC10, C6orf132, RAP1GAP, IKBKB, RSAD1, SMARCA5, LARP1, GTF2F2, SPATC1L, ZNF81, WDR18, NBR1, NAF1, GTF2E2, UTP23, KCNA7, NCAPG2, IPO7, ARHGAP20, OR8K5, CCDC50, SERPINI1, UFC1, PDCD10, ADAMTS3, PPCS, PEG3, TLCD1, TAAR5, NPPC, GATA2, RPL12, SLC2A3, HEPH, TMX2, SLC22A3, POLRMT, FUBP3, COA6, AKNAD1, ATAT1, PKD1, ZNF141, C6orf136, PVALB, IZUMO3, NAPSA, MYH11, RGPD1, PRDX2, GDF10, MIS18A, HADHB, TFIP11, LMAN2, RBMX, MRPL57, YIPF3, H2AX, CRX, LRAT, YAE1, COL18A1, GNG12, MRPL37, SENP6, SLC6A13, PCDHB7, PPID, CD274, SLC26A4, TLE3, CNOT10, RASSF1, AIRE, POLE2, COMT, RHOV, GMIP, LNX1, RUSC1, KDM5A, GPR137C, CHMP4C, SOAT2, SEMA3C, ALG10, IRAG1, SPDYE5, OR4M1, LONRF3, RAB39B, SYNGR2, CD7, PLEKHA6, BSPRY, AHDC1, NOC3L, GPRASP3, NKX2-2, MARCKSL1, CAPZB, STK33, MAMDC4, ZFP3, ICA1, SPMAP1, IFT43, KRT77, GTPBP4, RPL23A, SLC31A2, PPP1R15A, ZNF805, MPHOSPH8, CCDC85B, NEU1, EGR2, CANX, DYNC1I1, MRPS17, POM121L2, EIF3J, STAG3, RAF1, SERPINB2, CFAP107, MBIP, MDM2, NTS, LANCL1, ANGPTL4, MICU1, FAP, VGLL2, HEY2, MCCC2, SCYL2, CAP2, ASXL3, NEBL, BASP1, MRPL48, WDR43, CSDE1, ZDHHC7, KRTAP19-8, UBXN2A, ZNF175, CPSF4, TENT2, PTCRA, GOSR2, SDAD1, HOXC6, SNX21, LRIG2, RPL21, TANC1, CDKN2AIP, ATXN3L, TNFRSF10D, SNAP47, CAPSL, CFAP298, CWC15, TOMM20, GID8, CTBP2, CD72, RPL35A, RARS2, DDX56, ZNF575, MZT1, TIMM13, MADCAM1, OR10A5, CSTA, BAG5, ACADVL, NT5C1A, NPM1, HYPK, KIAA1614, NWD1, RPL30, ATP8A2, ZNF665, PPP1R35, NKAPL, RPS7, RNF135, SLC25A21, TRAF3IP2, ACTR1B, RBM6, RPL7, SOWAHC, ARHGAP21, REPS2, NMNAT2, NEIL1, RPL18, RBM19, PDGFRL, CTAGE6, NR2F6, MSS51, HMX3, RPS20, ASRGL1, PSMD14, LRRC75B, PDE4DIP, NPAS2, KRT37, SEC61A1, UNC5B, HNRNPU, FBXO11, CEBPG, GFER, ISY1-RAB43, DLL3, GTF3C3, REG1B, POLR3G, EXT1, FMO4, MFF, FHL5, PNN, OR52I2
